Gene lists read by software from the paper's tables and supplementary files (Rummagene). Names were converted to human gene symbols, whatever the organism studied; row order is not kept.

Genes (5): CSPG4, EGFL8, GPSM3, JUP, PODXL2
Column: 41467_2025_63679_MOESM7_ESM.xlsx-Fig_2d-Fig_2d_RFU_OD600

Paper: PMC12480666
